Paper: PMC10886879
Gene lists read by software from the paper's tables and supplementary files (Rummagene). Names were converted to human gene symbols, whatever the organism studied; row order is not kept.

Column: biomedicines-12-00306.nxml-Table_2-Sample
Genes (6): F7 F2 F3 ATP5PF F8 F5
